Paper: PMC13266343
Gene lists read by software from the paper's tables and supplementary files (Rummagene). Names were converted to human gene symbols, whatever the organism studied; row order is not kept.

Column: can-25-2679_supplementary_table_1_suppst1.xlsx-Supplementary_Table_1-Unnamed_2
Genes (39): API5, ARRB1, ATM, BMPR1A, CAPN7, CASP8, CCND3, CDA, CDC73, CREBBP, CTNNB1, CYP2A6, CYP2D6, EZH2, FH, GNAS, HSDL1, IFI30, KRAS, LIFR, MEF2B, MEN1, MTAP, MUC2, NOX4, OR4C11, PDE4C, PHLPP1, PMS2, RIPOR3, SDHA, SKIC2, SUFU, TNFSF14, TP53, TTYH3, TUBB2A, ZFYVE27, ZNF41
